Source: Rummagene, which extracts columns of genes from supplementary tables. Genes are given as human symbols even where the study used another organism, and not in the table's order.

Genes (6): ZCCHC14 LAMTOR3 SNRK EMID1 TCN2 DPYSL2
Column: peerj-04-2123-s001.xlsx-Table1-Gene_Symbol
Caption: than in random pairs of males and females at an empirical p-value < 0.05 (**Table S1**)  Supporting Tables  Click here for additional data file

Genes (751): FAM162A GM2A SIRPB2 CDK19 ERG28 PHAX SCO1 PAXBP1 HTR1B CCND1 CATSPERG CHD9 ZNF410 AP5Z1 ZNF678 TECR TNIP1 VMO1 CDK3 AP2B1 LMAN1L HCST ZBTB43 TCF15 MECR NR3C1 DNAI1 METAP2 UQCC2 YWHAQ PLS1 NOAZFP OARD1 AOPEP GPRIN1 FOXRED1 GTPBP10 ZNF169 IL12RB1 DAZAP2 COX7A2L CFAP299 SSU72 CPSF4 SLC2A1 VCPKMT BRIX1 ACAD9 CHMP6 PROS1 HMGXB4 DGCR2 LYVE1 EMID1 ABT1 KRT73 RCE1 FERMT3 TNF GLYR1 STARD7 GBA2 FNBP4 PTPA VCF1 FOCAD MEN1 FOSB GUCD1 TSSC4 CHURC1 TUFT1 TULP2 MIMS1 CHMP2A TEC ZNF329 ZNF787 GLE1 SELENOT SCNN1B NFIX SLC44A3 CDK2AP1 KRTAP15-1 CLCNKA NMUR1 GGA3 ATG13 CEP72 ZNF827 DDX50 ENDOU GZF1 CCNY KLC3 POLL CHCHD3 KLF15 NEDD4L HRAS PTTG1 MKS1 CSRP1 METTL5 PWP2 HCFC1R1 HIRA METTL13 KLB CSGALNACT2 ZNF526 WFDC1 PNRC1 GNB1 GOLGA1 SLC7A13 SLC16A10 TSPYL1 MED15 CLK1 LMAN2 PDIK1L CCAR2 EEA1 UBE2R2 EBAG9 AFG2B DXO SLC38A2 RUNX1 PFKP ZBTB35 RBM15 SCAF8 PLK3 RPL36AL OCIAD2 JRK PFDN2 TM9SF1 ZNF277 HIF1A KDM2A CRTAC1 SH3GLB2 TTLL5 ABHD1 TRAF3IP2 C1orf52 SPATA7 VOPP1 CLK2 OS9 TSEN34 POP5 TMED8 FAM168A MIDEAS ASIC4 CRBN RPS15 RELA SYNCRIP DTX3 TK1 COX4I2 ATP2A3 FBRS ZFAND3 DMWD DNAH3 HADH MS4A14 ZSWIM3 DRC7 PAQR3 SMARCC1 LETMD1 LMNB2 MCUR1 SKIC2 CALM3 C9orf72 PNPLA6 PPIH FAM216A CREBRF GALNT2 MLX LRMDA PIN1 LRCH4 CCDC97 FSIP2 AMN1 SIAH1 SS18L2 ISY1 PLOD1 RIOK3 GPR161 WDR12 SBNO2 IDH2 MAPK1IP1L FNTA ARHGAP12 ARHGEF16 HBP1 MAF1 ABCG2 GALK1 SPTLC3 SLC38A12 OAZ1 ACOX1 FAM174C EHMT2 SLC25A44 CYB561D2 MRPL35 ZNF701 HK1 RNPEPL1 MYL3 ZNF740 OR11A1 SLC7A11 DPP9 ZNF70 CRCP NELFA KICS2 MRPL58 LDLR RAD51B LZTR1 BRAT1 HDHD5 B4GALNT1 H4C2 ATG9B KRT84 CISH SNX4 ARF5 ZNF573 GINS3 HP1BP3 TLE2 PGBDF VEZT ABHD17B RNF146 VPS37A RITA1 H3C7 RHOH HMG20B GTPBP8 STXBP2 MOB3A NDUFS8 EXOC4 TBC1D15 ATP5PO ACTA1 SULT1A2 ANKRD11 ERH KRTAP2-4 KCNK17 KHDC4 FUS TXLNA RNF113B SRFBP1 IFI16 NDUFS2 CD58 PPME1 UCP1 ZFP36L1 SERPINI2 GUCY2D MAGOH PRCP DHDDS CLASRP TTC38 SERTAD1 TMEM179B ZNF607 MTCH1 RRN3 ZC3H8 CHTF18 MAB21L1 AFF4 WDR6 DYRK1A PPM1G UBE2N CBX8 SPHK2 SNRK DENR SOX10 SDHB EEF1A1 RMC1 CXCL5 RRAGC KIF2B NEURL4 STIMATE HNRNPA0 YEATS2 TTC17 SAMTOR PIP4K2C TRIM33 ST6GALNAC4 TNFAIP6 CCNG2 LLGL1 ABCD4 H4C13 MCM8 KCNAB3 CD72 HNRNPUL1 ABI1 AGTR1 EXOC3 EIF3B TBC1D9B NUFIP2 HUS1B DDX17 EFTUD2 ARHGAP1 CABIN1 SOD1 KHSRP PHGDH EPSTI1 PRKCSH RUSF1 DMRT2 DPP3 ARF3 MED10 PRKCD MTHFSD GCC1 ARSA GJB4 CNTN1 PCBP1 SPMIP6 UCP2 OGA HMGCS1 DR1 DNHD1 COX6C PIP4K2B SLX4 PSMB10 MYLIP GGNBP2 CRTC1 BPTF CES2 ADNP2 HIVEP3 CHPF2 EIF4E2 LY86 SUPT6H QRFP N4BP2L2 CSTPP1 ALDH9A1 SCYL1 TGFBRAP1 CDH13 SEC13 VCP PHLDB2 ODF2 PLA2R1 KANSL1 CPO FN1 DYNC2I1 SLC25A45 RAB21 SRSF1 GADD45B ZNF165 M6PR ISG20 NUDCD3 SPTAN1 IFT38 CHD1L STK36 ZNF84 TMEM192 DCAF1 VPS26A S1PR5 ZNF384 IQSEC1 PIK3R2 WDSUB1 NAE1 DNAJC30 CDH7 PUF60 CREB3L3 SLC71A1 B4GALT2 PHKG2 ALDH3A1 MSS51 NPEPL1 TXNRD2 PARP15 CRYGC C14orf93 ATP5F1A TMED6 PGLYRP2 HERC4 CSNK2B MZF1 GSN MRPL42 GOLGA3 SLC25A31 UBXN10 CASC3 UNC5B POLR2F LAMTOR3 LRCH1 TRIR GPATCH3 TACR1 PDIA6 KLHL22 PRDM9 TMEM131L ZMIZ2 RASSF7 TYROBP CSTF3 FBXW8 PPDPF TRIP6 CRELD2 HMOX1 TLR6 ZCCHC14 PIH1D1 TMEM81 NR1I3 COX20 COG4 C12orf42 PIWIL2 ZNF500 NUBPL RHOT2 MLF2 SSR2 AKR1A1 ZNF416 ATP13A1 POU2AF1 ZIC2 SPPL2B H4C3 TAS2R20 CDV3 MYBL2 MFNG ACP1 ZFHX3 RPF2 CRCT1 TMEM44 LUC7L3 CDH26 SLIRP GNAI2 ZDHHC24 AAAS GPAA1 TSPAN10 P4HA1 PFKFB4 HDHD2 IRF3 ERICH1 MAPK4 CNST MYDGF CCT7 PPIB MRPL4 JARID2 TRA2A MAL2 SUDS3 OGDH NAT14 TESK1 AVPI1 TCIRG1 SUN2 CRABP2 HACL2 CLDN9 CCNP ACD DHODH CBFA2T2 FOS TMPRSS11E UBXN6 TOX4 DENND4C NPEPPS NIP7 SLC16A3 WASHC4 POFUT1 SLC26A6 PLPBP CRYGB TBCK MCEMP1 GLB1 PLRG1 WLS MRPL27 H3-3B KDELR1 UGT2B7 DOLPP1 GDI2 MED16 TCP1 PTPRA CRK KDM3A TSC22D2 H4C4 NDUFB5 MAD2L2 DNASE2 TRIO PRAMEF1 RPF1 BCL7B TANK DDIT4 CLRN1 SIK2 SMDT1 ATP23 ZMYM2 TMEM143 DLST HHLA1 SPATA1 ASB14 JMJD7-PLA2G4B RAB18 DOCK3 YY1 SPRYD3 PPP6C XKR8 CD19 IER5 OIT3 PKM CREBZF NISCH NUCKS1 MCOLN1 LIG1 SRF TECPR1 CPLANE2 RABGGTB ARMC5 TRIM5 NHERF1 HECTD1 YTHDF2 MRPL17 RAC1 TMEM222 RAD23A DPYSL2 NPR2 L3MBTL2 ARSG SNX10 TIMCC SERPINA10 WDR26 ENTPD6 ASH2L CLCN6 COMTD1 EIF6 GBE1 RAB5C SC5D TMEM14B EARS2 EIF4B ASB3 SMUG1 PRADC1 SLC38A1 DYNC1LI1 VPS53 SMOC2 AP4M1 DNMT3A ESYT2 ACVRL1 TUBA1C BTN3A2 HOXA10 MRPS18C CPNE3 ELOVL5 BSCL2 SLAMF6 CNBP TSLIG2 SENP2 LAMTOR1 SI LRRC8C NCAM1 B4GALT3 TMEM127 NPPA SYNPO2L NDUFA11 PDHB SMARCC2 LCN15 RICTOR TCN2 MAT2A TMEM115 SP3 BUD31 KDM6B PWP1 SRA1 RNH1 UTP23 KIAA0232 FAM111A KDM4C DMAC2L ENOSF1 FEZ2 GUCA1A GANAB ATP5MC3 ABHD14B TDP1 PICK1 PPIE ERVFRD-1 SENP5 MBP ABCC8 APOM PLIN5 GTPBP2 KRTAP10-7 PUM2 BNIP3L HS6ST3 EIF4H DMGDH CACHD1 EEF1B2 H2AC15 CFDP1 WDR1 RNF167 TSR3 CTSD TMEM140 CCDC86 ADNP ZNF671 CLPB TLNRD1 CYBC1 FBXO42 MCU GGT5 PRKAG1 CANT1 DNAJB13 GPR135 CBFA2T3 PARP14 CCNG1 SHOC2 FRMD8 TMBIM6 PSD4 IFT172 FBXW5 B3GNT4 SCAMP2 BNIP3 KDM5A PRCC KAT6A STK4 SLC6A12 RPL13 SLC35E1 EPHB2 RNF185 ELK4 USP25 ATF4 ELF5 DUXA ZZZ3 CCDC71
Column: peerj-04-2123-s001.xlsx-S1-Gene_Symbol
Caption: than in random pairs of males and females at an empirical p-value < 0.05 (**Table S1**)  Supporting Tables  Click here for additional data file

Genes (39): SPZ1 NFE2L1 ZBTB6 STAT1 MAX MZF1 PPARA RFX1 GATA1 GATA2 AHR SRF ARNT ELK1 ATF6 RREB1 KLF12 TP53 PATZ1 RUNX1 PPARG REST CREB1 ZIC2 GTF3A PAX3 PAX4 YY1 XBP1 PAX2 SP1 STAT3 MYCN HNF4A REPIN1 MYOD1 PAX5 ZEB1 EGR4
Column: peerj-04-2123-s001.xlsx-S2-TFBS_Name
Caption: than in random pairs of males and females at an empirical p-value < 0.05 (**Table S1**)  Supporting Tables  Click here for additional data file

Genes (11): ZIC2 ATF6 ARNT PAX5 PAX2 RREB1 MYOD1 HNF4A PAX3 STAT3 MAX
Column: peerj-04-2123-s001.xlsx-S3-Gene_Symbol
Caption: than in random pairs of males and females at an empirical p-value < 0.05 (**Table S1**)  Supporting Tables  Click here for additional data file

Paper: PMC4911945
